Source: Rummagene, which extracts columns of genes from supplementary tables. Genes are given as human symbols even where the study used another organism, and not in the table's order.

Genes (6): DIO3, DIO2, CENPX, ACKR2, UBA7, MAB21L3
Column: 414_2016_Article_1453.nxml--Sample
Caption: See on-line supplement Section **C**  Concentrations (ng/μl), degradation index (DI), and estimated degradation parameter (P(d e g)) for nine degraded tissue samples based on quantification by Quantifiler®; Trio DNA Quantification Kit (QT) and PowerQuantTM System (PQ). Target amplicon size in base pairs is 80 and 84 for the small targets, and 214 and 294 for the large targets. A degradation index DI is calculated by dividing the small autosomal target DNA concentration by the large autosomal target DNA concentration (Eq. 2)D1D2D3D4D5D6D7D8D9

Paper: PMC5306348
